Paper: PMC11080927
Gene lists read by software from the paper's tables and supplementary files (Rummagene). Names were converted to human gene symbols, whatever the organism studied; row order is not kept.

Column: JEX2-2-e78-s002.docx-4-REV_summ
Genes (101): ACHE ACSL4 AGO2 AK1 ALDH1A1 ALDOA ANK1 AQP1 ARF1 ART4 AZGP1 BCAM BLVRB BPGM CA1 CA2 CA3 CALML5 CAT CD44 CD47 CD55 CD58 CD59 CDC42 CNP CNRIP1 CSTA CYBRD1 DCD DSG1 DSP ENO1 EPB41 EPB42 FABP5 FLOT1 FLOT2 FSIP2 GAPDH GDI2 GLIPR2 GNAS GNB1 GYPA GYPC HBA1 HBB HBD HBG1 HRNR HSPA8 KIF20B KRAS LDHA LDHB LRP6 MDH1 MPP1 MSN NAPA NUP205 PARK7 PDCD4 PEBP1 PGK1 PIP4K2A PNP PPIA PRDX1 PRDX2 PRDX6 RAC1 RALA RAN RAP1A RAP2B RHCE RHD RHOA RPS27A S100A6 S100A7 SELENBP1 SEMA7A SLC29A1 SLC2A1 SLC4A1 SNCA SOD1 STIP1 STOM SVIP SYTL4 TALDO1 TBC1D24 TKT TPI1 TXN UBE2V1 VCP

Column: JEX2-2-e78-s002.docx-4-REV_FK-16
Genes (84): ACHE ACSL4 AK1 ALDH1A1 ALDOA ANK1 AQP1 ARF1 BCAM BLVRB BPGM CA1 CA2 CAT CD47 CD55 CD58 CD59 CDC42 CNRIP1 CSTA DCD DSP ENO1 EPB41 EPB42 FLOT1 FLOT2 FSIP2 GAPDH GDI2 GLIPR2 GNAS GYPA GYPC HBA1 HBB HBD HBG1 HRNR HSPA8 KIF20B KRAS LDHB LYZ MDH1 MPP1 MSN NAPA NUP205 PARK7 PEBP1 PGK1 PIP4K2A PNP PPIA PRDX1 PRDX2 PRDX6 RAC1 RAD23A RALA RAN RAP1A RAP2B RHCE RHOA RPS27A S100A6 SELENBP1 SEMA7A SLC29A1 SLC2A1 SLC4A1 SNCA SOD1 STOM SVIP SYTL4 TALDO1 TPI1 TXN UBE2V1 VCP

Column: JEX2-2-e78-s002.docx-4-REV_LL-37
Genes (92): ACHE ACSL4 AGO2 AK1 ALAD ALDOA ANK1 ANK3 AQP1 ARF1 ART4 AZGP1 BCAM BLVRB BPGM CA1 CA2 CASP14 CAT CCDC191 CD44 CD47 CD55 CDC42 CNP CNRIP1 DCD DSG1 DSP ENO1 EPB41 EPB42 FLOT1 FSIP2 GAPDH GDI2 GLIPR2 GNAS GNB1 GOLGB1 GYPA GYPC HBA1 HBB HBD HBG1 HRNR HSPA8 KIF20B KPLCE KRAS LDHB MPP1 MSN NAPA NUP205 PARK7 PEBP1 PGK1 PIP4K2A PNP PPIA PRDX1 PRDX2 PRDX6 RAC1 RALA RAN RAP1A RAP2B RHCE RHD RHOA RPS27A S100A6 S100A7 SELENBP1 SEMA7A SLC29A1 SLC2A1 SLC4A1 SNCA SOD1 STOM SVIP SYTL4 TALDO1 TBC1D24 TPI1 TXN UBE2V1 VCP

Column: JEX2-2-e78-s002.docx-4-REV_CM15
Genes (97): ACHE ACSL4 AGO2 AK1 ALDH1A1 ALDOA ANK1 APOD AQP1 ARF1 AZGP1 BCAM BLVRB BPGM CA1 CA2 CA3 CASP14 CAT CD44 CD47 CD59 CDC42 CNRIP1 CSTA CYBRD1 DCD DSP ENO1 EPB41 EPB42 FABP5 FLOT1 FLOT2 FSIP2 GAPDH GDI2 GLIPR2 GNAS GNB1 GYPA GYPC HBA1 HBB HBD HBG1 HRNR HSPA8 JUP KIF20B KRAS LDHB LRP6 LYZ MPP1 MSN NAPA NUP205 PARK7 PDCD4 PEBP1 PGK1 PGK2 PIP PIP4K2A PNP PPIA PRDX1 PRDX2 PRDX6 RAC1 RAD23A RAN RAP1A RAP2B RHCE RHOA RPS27A S100A6 S100A7 SELENBP1 SEMA7A SERPINB3 SLC29A1 SLC2A1 SLC4A1 SNCA SOD1 STOM SVIP SYTL4 TALDO1 TBC1D24 TPI1 UBE2V1 UBR4 VCP

Column: JEX2-2-e78-s002.docx-5-TOP_100EV
Genes (46): ACTB ALB ALDOA ANXA1 ANXA2 ANXA5 ANXA6 ATP1A1 CD63 CD81 CD9 CFL1 CLIC1 CLTC EEF1A1 EEF2 ENO1 EZR FASN FLOT1 GAPDH GNAI2 GNB1 HSP90AA1 HSP90AB1 HSPA8 ITGB1 LDHA LDHB MSN MYH9 PDCD6IP PFN1 PGK1 PKM PPIA PRDX1 SDCBP SLC3A2 TPI1 TSG101 VCP YWHAB YWHAE YWHAQ YWHAZ

Column: JEX2-2-e78-s002.docx-5-TOP_100EV_1
Genes (46): A2M ACLY ACTN1 ACTN4 AHCY ANXA11 ANXA7 BSG C3 CAP1 CCT2 CCT3 CCT4 CCT6A CCT8 CDC42 EIF4A1 FLNA FN1 GDI2 GNAS GNB2 GPI GSN H4C16 HSPA5 IQGAP1 KPNB1 KRT1 KRT10 LGALS3BP PRDX2 RAB10 RAB5C RAB7A RAC1 RALA RAN RAP1B RHOA TCP1 TFRC TLN1 TUBB4B UBA1 YWHAG

Column: JEX2-2-e78-s002.docx-5-RBC_membrane
Genes (56): ACLY ACTB ADD1 ADD2 ALAD ALB ALDOA ANK1 BLVRB BTNL9 CA1 CA2 CAT CCT3 CD47 CD59 COL7A1 DMTN EPB41 EPB42 FLOT1 FLOT2 GAPDH GLIPR2 GNAL GYPA GYPC HBA1 HBA2 HBB HBD HSPA8 KEL LGALS3 MPP1 PCSK5 PCYT2 PGK1 PLCG1 PRDX1 PRDX2 PRDX6 RAP1A RHAG RHD S100A6 SH3BGRL SLC2A1 SLC4A1 SPTA1 SPTB STOM TMOD1 TPM3 ZNF253 ZNF626

Column: JEX2-2-e78-s002.docx-5-RBC-MV
Genes (56): ACHE ACTB ALAD ALB ALDOA ANK1 ARF3 BCAM BLVRB C6orf163 CA1 CA2 CAT CD44 CD58 CD59 CDC42 CDC42BPA EPB41 EPB42 FLOT1 FLOT2 GAPDH GLIPR2 GNAS GNB1 GNB2 GYPA GYPC HBA1 HBA2 HBB HBD HSF1 KMT5C LDHB MPP1 PRDX2 PRDX6 RAB10 RAB1B RAP1B RAP2B RHAG RHD RP2 S100A6 SELENBP1 SLC2A1 SLC4A1 SPTA1 SPTB STOM SVIP VCP XPO4
